Gene lists read by software from the paper's tables and supplementary files (Rummagene). Names were converted to human gene symbols, whatever the organism studied; row order is not kept.

Genes (463): MED18, SH3KBP1, GATC, AK1, NRROS, SMG8, GRWD1, CXCR2, CEACAM21, CDCA7L, ZNF611, GATAD2B, PARD6B, PLPBP, S100P, CHMP4A, ATP8B4, CPA3, KAZN, ZNG1C, RBBP5, CEBPA, PEX6, DNAJC3, KRT23, RBM48, ERO1A, SPNS3, PPP1CB, EIF2S3, LRRC47, COLGALT1, SNX27, HACD3, NAGK, BST2, PRRG4, TNFSF10, RNF24, FUT7, SCIMP, SIGLEC10, P2RY6, TMEM120A, DACH1, TPSAB1, HNRNPLL, TULP4, KIAA0319L, PRTN3, ALKBH4, TXLNA, UTP14C, CEACAM3, PSMC1, MR1, ASF1B, ANKRD22, TMEM59, SUOX, SAR1A, HLA-F, CLGN, LILRA1, FUT6, FOXC1, CWF19L1, MMP17, SH2D1B, ELK4, EMB, ZYG11B, ALDH2, BROX, VPS33A, TLR7, CARMIL1, SRSF6, CAPZA1, ARL11, CRCP, PSMG3, ZNF613, GIPR, RAB33B, ZNF232, LCP1, RNASE2, MPV17L, DCP1A, SIGLEC12, MOCS3, ZNF761, KCNE1, HIVEP3, NUBPL, TMEM154, ADNP, GIGYF1, MNDA, NOL8, ANKRD36B, TRIM59, LYPLA2, ARID3A, SERPINF1, TMCO1, ZNF587B, FANCF, FKBP1A, GAPDH, HILPDA, AZU1, TWIST2, PPP3CA, PLIN2, LRRK1, IFI30, UCN, ANXA1, ITGAX, TAPBP, ENO1, TPM3, PIGBOS1, PNO1, ARPC2, LACC1, METTL2B, TOR1AIP1, B4GALT5, PAN3, ZNF502, KLLN, PRXL2C, CLIC5, RBM4B, CXCL1, RAD54L2, PDIA6, DLK1, APOL2, EIF3C, SLC16A3, SH2D3C, MRPL30, C16orf54, SMU1, SERPINA1, NF2, DZIP1L, ANXA3, HINT3, MRE11, PNRC2, CCR1, FYTTD1, IDH3A, PRDX3, PSMD10, PARP1, ZNF662, MIER1, LIN7A, PAQR7, VPS26A, FFAR2, GCNT1, PDZD8, ITGAM, PPFIBP1, HOXA9, EIF4H, FGL2, P3H4, MS4A3, CAMK1, NME6, ARID2, ANKRD40, HSPA1A, MYO7B, THAP5, PI3, C5AR2, RIN2, CAPG, ABCC6, HIGD1B, COX15, EREG, CBX5, GTF2H2C, SLC67A2, CYP2S1, TUBA1A, SPDYE2, HSPA5, INTS7, CD24, PCYOX1, DDX55, DEFA4, GPBAR1, FAM111A, C1QA, PCCA, SET, NXPE3, HOMER3, TRPS1, TPMT, FAAP24, NMNAT1, GASK1B, TARM1, FGFR4, CTTN, C1orf162, SLC35F6, RNPS1, OLR1, TNFAIP8, PRR13, MSS51, GBP1, ZCCHC4, TAF9B, PRXL2A, TRIM16, TLE3, LILRB4, GSPT2, MTX1, FAM234B, PLAC8, ACP3, NUDT19, ATP8B3, PATE3, GTF2IRD2B, FNIP1, PPP2R5C, ZNF669, MIDEAS, CAT, PIP4K2A, RASGRP4, CYP4F3, TMEM192, EEF1A1, AGAP2, RIT1, IRF2BPL, HOXB6, CHP1, DSG2, CEBPE, MED20, DUSP7, DBR1, MTARC1, CDA, CHST12, TMED10, EAF1, CYP27A1, LPCAT2, NT5DC3, DERL3, GNMT, OSTM1, CCL23, NUP62, TIMM10B, GPR132, ZNF766, KLHL2, NAIP, HMGN2, HLA-DRB5, STRN3, NBPF1, DPYSL2, MARCKS, RIN1, MMP8, ZBTB37, TP53INP2, PLIN3, SIRPB1, HLA-DRB1, NR6A1, METTL6, ZNF586, TMEM92, PAIP2B, COG8, MDM2, MISO1, HOXA10, MRPL49, ZNF440, BCL6, ZNF83, TPI1, C1QC, TLR8, BZW1, CSF2RA, C3AR1, TSPYL1, SNCAIP, FAM110B, CHIT1, ZNF184, CPNE8, SLPI, POLR2J2, DNAJC12, RMND5A, KBTBD6, LLPH, LAPTM4A, ICA1, FTO, TENT5A, CACUL1, NME8, NLRP12, CTSG, IL1R2, TYW5, AP5B1, EXOSC6, ATP6V1B2, BST1, GCA, SBNO1, IGF2, CEACAM6, TPD52, DEGS1, CRLF3, EARS2, LMAN2, TLR4, FPR2, VTA1, TSG101, PCOLCE2, SERPINB10, PLD4, OASL, MCM4, GPR34, CEACAM1, TRIM21, NCR2, NUAK2, LILRB3, APOBEC3D, ZNF546, CEBPZOS, NRBF2, UBXN2B, SLC68A1, PTPN22, TMEM184C, SLC22A15, OR52W1, PHAX, S100A11, PAFAH1B2, LOC102723971, CEP19, PHACTR2, BAG4, ISG20L2, POLR1F, MEIS1, KIR2DL3, LRG1, GPR22, MCEMP1, GYG2, ASB9, LAT2, CD300A, POPDC2, TMT1B, RAB3D, CBX6, UBE2D4, FAHD2A, CX3CR1, PMPCA, CDC26, MOB3A, PEAK3, ZNF562, CEACAM4, OCLN, RNF168, ZNF14, CASP2, RNASE3, ZNF430, UBE2G2, CEACAM8, GLTP, TSNAX, RENBP, TCN1, CPNE3, SINHCAF, HOXA7, CLC, AK2, CARHSP1, AP1S3, LUM, PTPRE, CDC42, MILR1, PHACTR1, SPRING1, TMBIM4, DHRS3, TMEM33, GPR141, RAP2B, LCOR, MSH5, IFNGR1, LGALS2, SENP5, RRBP1, SGPL1, FCN1, ZNF675, HERPUD1, MS4A4A, S1PR2, SLC2A5, CD74, C6orf62, BLOC1S3, HSH2D, DHRS9, TMEM38A, DDX19A, H4C3, CALCRL, SLC25A51, ALOX5AP, GLT1D1, PLIN5, SLX4IP, CPM, ZNG1A, FEM1A, MARCHF6
Column: 12967_2021_3041_MOESM2_ESM.xlsx-down-ID

Genes (461): TP53INP2, GATAD2B, ZNF613, C3AR1, CEACAM4, CD74, SLC22A15, TMEM154, GPR34, CACUL1, KLLN, MS4A3, LCOR, C5AR2, C6orf62, MED20, LAPTM4A, MILR1, NT5DC3, HSH2D, NUBPL, RENBP, LILRB3, UTP14C, MOB3A, TENT5A, PLD4, ZCCHC4, CXCL1, PCYOX1, MCM4, CWF19L1, TLR8, PAN3, RNF168, FUT6, PARD6B, PRRG4, MRPL49, CBX5, TMEM120A, CAMK1, CXCR2, CYP4F3, MIER1, GAPDH, FAHD2A, FGFR4, PEAK3, CPA3, GBP1, FAAP24, SLX4IP, MOCS3, TPI1, POLR2J3, LACC1, TNFAIP8, KCNE1, SNX27, SAR1A, CBX6, LCP1, KIAA0319L, ENO1, TOR1AIP1, DNAJC12, RAB33B, PHACTR1, AK1, S1PR2, TMCO1, MMP17, TMEM184C, NAGK, SLC35F6, OR52W1, METTL6, MCEMP1, TSNAX, IGF2, HMGN2, DBR1, GATC, ZNF546, MARCKS, ITGAM, SENP5, B4GALT5, SLC68A1, CAT, CTSG, SERPINF1, PMPCA, ACP3, ZNF611, COLGALT1, CDC42, LILRB4, TLR7, ZNF14, LGALS2, SCIMP, NCR2, IRF2BPL, NMNAT1, SLC67A2, CD24, CHST12, FYTTD1, RNASE2, SIRPB1, LILRA1, TPD52, EXOSC6, NAIP, GLT1D1, DNAJC3, BCL6, CEBPA, VPS33A, FGL2, C1QC, ICA1, GSPT2, DZIP1L, EARS2, BZW1, TRPS1, ZBTB37, MRPL30, CLIC5, TYW5, ZNF232, CARMIL1, SINHCAF, NUP62, CX3CR1, NME8, KIR2DL3, APOBEC3D, FKBP1A, DLK1, SH2D3C, ADNP, FAM234B, CYP27A1, KAZN, FCN1, ANKRD36B, ZNF587B, LIN7A, RNPS1, PHACTR2, SET, FNIP1, SGPL1, UCN, MYO7B, MPV17L, CCL23, DERL3, LRRC47, RAD54L2, ZNF662, HIVEP3, MSH5, NXPE3, APOL2, NRROS, HSPA1A, GPR141, TMEM38A, STRN3, ATP6V1B2, GYG2, DPYSL2, LUM, HLA-DRB5, SPDYE2, LPCAT2, PSMD10, H4C3, MED18, MR1, DHRS3, CTTN, KBTBD6, COX15, PLPBP, MISO1, OSTM1, ARL11, CAPZA1, NUAK2, TLR4, DEGS1, ZNF184, AP5B1, TSG101, CEACAM1, PCOLCE2, NR6A1, MNDA, SPRING1, CEACAM6, ZNF430, CHP1, SH3KBP1, PAIP2B, BST2, GTF2IRD2B, GCNT1, DCP1A, TLE3, POLR2J2, PSMG3, DHRS9, SLPI, CDA, ZNF766, AK2, OCLN, VPS26A, ALDH2, LRG1, AGAP2, TIMM10B, SH2D1B, ZNF502, C16orf54, HOMER3, TARM1, OASL, TAF9B, NME6, C1QA, PI3, TMEM92, METTL2B, TMEM59, PSMC1, HIGD1B, RRBP1, TAPBP, TUBA1A, PLIN2, SERPINB10, MRE11, INTS7, ZNF562, ARPC2, RIN1, CHMP4A, HOXB6, FFAR2, HERPUD1, RBBP5, PLIN3, POLR1F, DUSP7, EAF1, EEF1A1, LMAN2, P3H4, EREG, GRWD1, TSPYL1, S100P, PTPRE, RBM48, ZNF83, TMEM33, EMB, MTX1, CRCP, ANXA3, TWIST2, TPSAB1, PNO1, TPMT, S100A11, IL1R2, POPDC2, ITGAX, HSPA5, RIN2, ASB9, RBM4B, TPM3, CD300A, RAP2B, PLAC8, TRIM21, CPNE3, RNASE3, DDX19A, MDM2, CEACAM8, CEBPE, SMU1, GTF2H2C, TCN1, CARHSP1, NLRP12, TMED10, ZNF669, FANCF, TRIM16, LRRK1, FUT7, PEX6, BROX, UBXN2B, SIGLEC12, TULP4, TXLNA, ARID3A, MIDEAS, OLR1, HOXA9, BLOC1S3, BAG4, RASGRP4, CASP2, MMP8, HLA-F, KLHL2, FAM111A, HOXA7, PDZD8, NF2, CRLF3, KRT23, EIF2S3, BST1, SUOX, THAP5, SNCAIP, GPBAR1, SMG8, FTO, DEFA4, PRR13, TMT1B, CEBPZOS, PHAX, CEACAM21, P2RY6, PDIA6, CDC26, FAM110B, VTA1, PATE3, RIT1, EIF3C, AP1S3, RAB3D, DACH1, TNFSF10, CAPG, TRIM59, PPP2R5C, SPNS3, FEM1A, PCCA, LLPH, HINT3, PIP4K2A, PNRC2, HOXA10, SLC25A51, GLTP, ZNF675, PPP1CB, ZNF586, ZNF761, ALKBH4, GPR132, IFI30, HACD3, ARID2, SIGLEC10, PPFIBP1, NUDT19, CDCA7L, UBE2G2, PPP3CA, ANKRD40, SERPINA1, GCA, TMEM192, CLC, ATP8B4, RMND5A, ELK4, IGL, ISG20L2, ATP8B3, CLGN, RNF24, GPR22, ANXA1, ERO1A, UBE2D4, ANKRD22, HILPDA, ASF1B, CEP19, ABCC6, GIPR, CEACAM3, IFNGR1, CYP2S1, FPR2, CALCRL, AZU1, PAQR7, PIGBOS1, TMBIM4, PRXL2C, DSG2, MS4A4A, HLA-DRB1, GASK1B, SLC2A5, LYPLA2, NBPF1, PTPN22, PRXL2A, PRDX3, ZNF440, SRSF6, CPM, ALOX5AP, NRBF2, MEIS1, GNMT, GIGYF1, PAFAH1B2, PLIN5, CSF2RA, CHIT1, LAT2, CPNE8, HNRNPLL, SBNO1, CCR1, C1orf162, COG8, NOL8, DDX55, ZYG11B, EIF4H, ZNG1A, SLC16A3, MSS51, PARP1, FOXC1, IDH3A, PRTN3
Column: 12967_2021_3041_MOESM2_ESM.xlsx-down-genename

Genes (443): CHP1, SLC1A1, ATP13A5, SERPINA1, SIRPB1, RPA1, MIS18BP1, FPR2, PGR, VPS33A, SPARC, PER1, GADD45B, HHIPL1, SPSB1, PPP2R2C, PRXL2C, CLCN3, TNNT2, NDUFS5, TAX1BP3, RAB6B, TAOK1, MISP, SCFD2, MSR1, STAT5B, ST6GAL1, H4C11, SH2D3C, PKHD1, FAM13C, PATE3, MTARC1, CTNNAL1, TMEM74B, DUSP8, MGP, FUT9, PPP3CA, ODC1, ITGA11, KIRREL1, CEBPE, MLH1, PFKM, ARID3A, FHL1, CACNA1D, GRIA3, DONSON, CDC42, HOXD10, OTOGL, MEIS1, HLA-DRB5, ZDBF2, ATF3, PDIA6, CD300A, PGRMC2, CYP4F3, FYTTD1, ESPN, CYP3A4, ZSCAN29, ANO6, CSF1, UQCRQ, FCHSD1, LRRK1, LMAN2, ASIC1, FAM180A, MRE11, PRDM16, GIGYF1, DCLK1, CEACAM1, CCDC181, TSPYL5, NT5C, CAPN13, TNR, PEAK3, PDLIM3, USH2A, TSPAN19, TSPYL1, ACTC1, TRPV6, SUSD4, DUSP22, GUCY1A2, INAFM2, PEG3, ERF, CD226, EPHA1, SUSD5, H4C6, OASL, WNT7A, LINGO2, PIP4K2A, KCNJ16, SERPINA4, PPP1R37, PROS1, ZNF83, CRLF3, CSMD2, PPEF1, AP3B1, TSKS, TRIB2, NPRL3, CMKLR2, ICAM5, DACT3, PPP1CB, SLC4A11, PABPN1L, SMU1, CEP131, NPTN, IGF2BP3, PAN3, RAB11A, NCKAP5, NTRK2, XDH, GDPD3, DUOX2, ADGRF3, B3GNT2, VSTM2A, GABRD, FLT1, TXLNA, AK2, TOP1, MMP8, FAM186A, UBXN2B, LHX1, NPY1R, COL7A1, MAP3K14, ABCA8, CNTNAP1, KLHL11, BLOC1S3, TPMT, TRPM3, PLCH2, NRBF2, SP7, SPANXN1, S1PR2, PIP5K1B, CAPZA1, PARD6B, ESRRG, GRIN3A, CCNY, SNX27, ZNF562, RING1, SCAP, ATP10B, MAN1A1, HOXA9, EVL, AKAP19, LOC102723971, KIR2DL4, CBX7, HTATIP2, TMEM154, OR6B1, FAM110B, UNC79, KCNQ5, TBX1, GRAP2, TMEM26, OR4K2, USP31, SHANK2, TNN, ZNF766, LCP1, CFL1, NFIB, SLC6A15, ST18, KCNB1, REEP1, HBG1, RABGAP1L, NCAM2, MZT2B, AQP1, FMO1, SEZ6L, F7, PCK2, NOX3, IGDCC4, SGCD, BEGAIN, LILRA1, SERPINB10, NKD1, SEMA6D, AXL, CFAP46, LAMB3, SLC25A48, CELSR2, PROB1, SNCAIP, PAH, RNF24, ALOX5AP, NUDT19, MNDA, RERG, CASR, CRTC3, BAZ1B, CXXC4, PRPF39, CCDC33, BROX, CLC, SLC9A4, CNTN1, CEBPZOS, CBX6, PERM1, P2RY12, COL6A3, ASXL3, ABCC8, HMBS, HLA-DRB1, DHRS2, SBK3, FNIP1, PEAR1, PTCHD1, PAFAH1B2, MOBP, HPX, IFI30, CLEC2L, FBN3, PTPN22, PRR5, OR10J1, RORA, BZW1, PKD1L2, FUT7, PPP1R1C, H3C7, ATOX1, DNM2, LRG1, PPP1R3G, HSD17B8, SPTBN4, CEACAM3, CCN6, SLC6A4, KLF12, EGF, KIAA1217, MGAT4C, OR2B6, ATP6V1B2, OPALIN, PCDH1, HECW1, ST8SIA3, GYPE, NDUFAF3, KGD4, ITGA2B, FAP, CYP19A1, RHAG, PSME4, GSDME, PLD4, TNFSF10, STK40, SHANK1, ZNF536, RBBP5, MCOLN3, RNF152, MIGA2, PRSS8, LIN7A, TIMM10, COLGALT1, RAD21L1, RYR2, SPACA6, FGF23, TGFB1I1, ZAN, ABLIM3, SHOX, OR52W1, TNXB, KRT23, S100A11, HS3ST1, UNC45A, PIWIL2, NRXN3, CDKN2D, SH2D1B, DACH1, IFI27L2, ATP8B2, PRDX6, KLHDC8A, HHIPL2, GFRA1, H4C3, STMP1, NR6A1, SIGLEC12, NEUROD2, RHCG, ATXN7L1, PNRC2, OR2AG1, MUC16, AFAP1, DHRS9, ZCCHC14, GPX6, ATF4, STRN3, TENM1, ENO1, GASK1A, ROR2, MAPK9, FTO, MFSD6, SRPX2, GADD45G, ERFE, PRR13, C16orf54, GRM4, POU5F1B, ALOX12, FGF13, COL27A1, TMPRSS4, CDKN2B, TP53BP2, PIGO, DNAJC3, ENTPD3, OR51I2, LARP1B, CRAT, TXNL4A, STRIP2, MUC19, PODXL, GNAO1, TMEM200C, IL1R2, SPHK1, HSPA5, MUC5B, TCN1, ARPC2, CNTN2, NAGK, CAPG, ACAN, FAT3, CDHR1, TEKT5, KLHDC8B, PTPRT, KATNAL1, ROBO2, ITIH2, FAT4, MORC4, SIGLEC1, BTNL9, SLC14A2, MDM2, CELSR1, THAP5, SMOX, RNF168, RPL22L1, AKR1C8, AHRR, LRP1B, TREML1, BAG4, INKA2, DLK1, FFAR2, GPR55, GNAZ, INO80C, CTTN, PCSK5, ZSCAN4, GLI3, ARTN, TMEM140, PHF2, ACRBP, APOB, RPL18, CD6, KCNK10, COG8, SBNO1, CDH8, NCR2, UBE2D4, PRTN3, PTPN18, CEPT1, KLK13
Column: 12967_2021_3041_MOESM2_ESM.xlsx-LCF2_padj0_05-Unnamed_0

Genes (443): CRLF3, PRXL2C, ST18, RNF24, CCN6, PCK2, PPP1R3G, XDH, ZCCHC14, CAPG, PTCHD1, ST6GAL1, STRN3, PPP2R2C, ATF3, FAT3, FAM110B, CEACAM3, MMP8, LRG1, OR2AG1, KLHL11, TNN, ITIH2, TGFB1I1, PRR5, CMKLR2, CDHR1, GRAP2, TMEM140, CRAT, KIR2DL4, TMPRSS4, SPTBN4, ARID3A, ANO6, ATP6V1B2, ERF, SLC25A48, OR4K2, NAGK, IFI30, C16orf54, BZW1, TSPYL1, SIRPB1, UBXN2B, ALOX5AP, CLCN3, ITGA2B, ABLIM3, EPHA1, SUSD4, TMEM200C, SPARC, CDKN2B, MZT2B, DONSON, DUSP8, TAX1BP3, INAFM2, HTATIP2, CD300A, DHRS2, GRIN3A, FMO1, KIRREL1, FFAR2, BAG4, PTPRT, FAM180A, TXNL4A, SLC1A1, OR51I2, SPHK1, NKD1, STAT5B, POU5F1B, CNTN1, MNDA, ZDBF2, MGAT4C, ARTN, SEZ6L, HOXD10, PNRC2, FAM186A, PIWIL2, TSKS, AK2, KLHDC8B, CLC, STK40, PRSS8, SHOX, GPR55, ASIC1, KGD4, FGF13, CD6, PKHD1, RNF168, UNC45A, GFRA1, SIGLEC1, ZNF83, PTPN18, SERPINA4, LAMB3, VSTM2A, AXL, TSPYL5, SCFD2, COL7A1, CCDC181, ESPN, TOP1, ATP10B, MDM2, FNIP1, HHIPL2, KCNB1, RBBP5, RHAG, MRE11, LARP1B, ATP13A5, LRP1B, TSPAN19, ZSCAN29, TRPM3, FCHSD1, ATXN7L1, PLD4, CHP1, ACTC1, RERG, GRIA3, TNXB, SPACA6, PERM1, MORC4, ABCA8, USP31, AKAP19, MLH1, FUT7, SNCAIP, PPP1R1C, CDKN2D, DLK1, GADD45G, KLHDC8A, KATNAL1, IL1R2, ROBO2, ESRRG, SCAP, TAOK1, CNTN2, CTNNAL1, PARD6B, UNC79, ADGRF3, BTNL9, MIGA2, S1PR2, ARPC2, OR52W1, STMP1, OR10J1, PGRMC2, AKR1C8, TMEM154, OPALIN, FUT9, ODC1, RPA1, RABGAP1L, CTTN, SIGLEC12, SLC6A4, HLA-DRB1, ENTPD3, CRTC3, FAP, CYP3A4, NPTN, KCNJ16, TMEM74B, CNTNAP1, SEMA6D, ITGA11, FTO, KCNQ5, PER1, PKD1L2, PRPF39, PRR13, ZNF536, PCSK5, FBN3, MUC5B, ASXL3, CELSR1, GSDME, TIMM10, PPEF1, PSME4, SH2D3C, PPP1R37, MEIS1, ACRBP, TRIB2, KRT23, FLT1, NUDT19, PROB1, ALOX12, ENO1, CEBPE, NCAM2, COL27A1, SHANK2, KCNK10, H3C7, MSR1, MOBP, TEKT5, GASK1A, EGF, H4C6, SNX27, DUSP22, S100A11, ERFE, GNAO1, PDIA6, GNAZ, SPANXN1, TRPV6, FYTTD1, NRBF2, LHX1, NT5C, BAZ1B, PHF2, AFAP1, APOB, H4C3, NTRK2, LIN7A, TPMT, CASR, AQP1, CSF1, FHL1, NDUFAF3, TP53BP2, SERPINA1, HHIPL1, RNF152, GLI3, KIAA1217, PAH, FPR2, MAN1A1, CYP4F3, VPS33A, UBE2D4, ZAN, OR2B6, TREML1, KLK13, SH2D1B, LCP1, RAB11A, P2RY12, TNR, RING1, SLC14A2, CEP131, CXXC4, DHRS9, ATF4, H4C11, MGP, PDLIM3, SMU1, COG8, ICAM5, HSD17B8, TCN1, CEBPZOS, USH2A, CEACAM1, HPX, NRXN3, SMOX, AP3B1, OTOGL, BEGAIN, DUOX2, WNT7A, NR6A1, CDH8, TBX1, COLGALT1, CFAP46, DACT3, TNFSF10, HMBS, SRPX2, TENM1, CYP19A1, ACAN, DNAJC3, KLF12, ROR2, SERPINB10, PROS1, SP7, MISP, IGF2BP3, PTPN22, REEP1, ST8SIA3, MUC16, RORA, SPSB1, CBX7, OASL, GADD45B, GUCY1A2, ABCC8, SBNO1, LRRK1, GABRD, HOXA9, INO80C, BROX, FGF23, B3GNT2, MAPK9, SBK3, PGR, MUC19, CCDC33, MIS18BP1, STRIP2, CFL1, PATE3, FAM13C, TNNT2, THAP5, PEAK3, COL6A3, PRDM16, NFIB, PRDX6, ZSCAN4, MT-ATP8, CEPT1, SLC6A15, RYR2, PPP1CB, PIP5K1B, RPL22L1, PEAR1, ZNF766, OR6B1, EVL, PLCH2, CCNY, PIGO, PAFAH1B2, HECW1, NCKAP5, GDPD3, CSMD2, NCR2, ZNF562, GYPE, RPL18, CDC42, LMAN2, NDUFS5, ATP8B2, BLOC1S3, TXLNA, HBG1, RAB6B, DCLK1, CELSR2, AHRR, LILRA1, UQCRQ, CAPN13, F7, ATOX1, NPRL3, GPX6, MT-ND4L, SLC9A4, NPY1R, DNM2, PABPN1L, IGDCC4, FAT4, NEUROD2, HS3ST1, PPP3CA, DACH1, INKA2, CBX6, SHANK1, PIP4K2A, MFSD6, PRTN3, HLA-DRB5, PEG3, CLEC2L, TMEM26, PCDH1, LINGO2, CAPZA1, MCOLN3, NOX3, PAN3, GIGYF1, CACNA1D, SUSD5, GRM4, PFKM, RHCG, HSPA5, SLC4A11, MAP3K14, CD226, PODXL, IFI27L2, SGCD, RAD21L1
Column: 12967_2021_3041_MOESM2_ESM.xlsx-LCF2_padj0_05-genename

Paper: PMC8431913 (part 3 of 3)
